Gene lists read by software from the paper's tables and supplementary files (Rummagene). Names were converted to human gene symbols, whatever the organism studied; row order is not kept.

Genes (54): IL6, IFNG, CCK, CHRNA6, IL18, IL2, EGFR, HTR3A, EGF, DRD2, IL1B, HLA-DRB1, HLA-DQB1, C3, IFNGR1, CHRNA3, BDNF, MET, INSR, CHRNB3, HLA-B, IL13, IL10, COMT, CLCF1, BRCA1, CNTF, CHRNB4, IL17A, LEP, CHRNA5, FOXP3, BMP2, AKT1, IL4, INS, CHRNA4, HGF, AR, MUC1, BCL2, CHRNB2, F3, IGF2, IL1R1, IGF1R, CTNNB1, CXCR4, MAOA, GDNF, IGF1, CRLF1, IL12B, CNTFR
Column: Table_1.xls-Sheet1-coronary_heart_disease
Caption: The names of the repository/repositories and accession number(s) can be found in the article/ **Supplementary Material**  Click here for additional data file

Genes (159): IL16, C3, FOXP3, CNTFR, CCR5, BNIP3, CCL2, IL9, CXCL1, CCL4, CRLF1, LEP, HLA-DPB1, IL5, BMP2, CXCR4, BRCA1, CCL17, CD86, IL33, IGF2, CCR2, IL15, IRF8, BMP7, HLA-A, NPPA, CHAT, LTA, AKT1, IFNGR1, GLP1R, CCL11, CXCL9, GHRH, LIF, NLRP2, MLN, CYP11B1, CD14, NLRP12, F3, CCL5, CXCL2, CD1E, CXCL11, GCG, IRF4, HTR3B, IL13, NPPB, IL17A, CD40, CCR3, EDN1, AGTR1, DRD4, CCL28, INSR, HLA-DRA, EREG, MAOA, HLA-C, HTR3A, CD28, IL6, CCR7, GAST, NLRP3, CRH, INS, IL6R, C5, MUC1, IGF1R, HLA-DRB1, CXCL13, CD22, AGTR2, ICOS, CD83, COMT, IL4, CLU, CCK, NLRC4, AR, IL12B, MICA, CXCL10, ADRB2, BCL2, GIP, MIF, EGFR, EPO, MBP, CCL13, GDNF, BMP4, IL1A, CTNNB1, CCR1, IL1RN, NPY, CHRNA4, CADM1, ADIPOR2, AREG, BRCA2, CXCL14, MLNR, CXCL5, EDN3, IL1B, IL3, MET, CLCF1, CDK5, CCL18, CNTF, LTB, CCL21, IL4R, CCR8, IL10, AGT, GATA3, HLA-DQB1, IFNG, AIRE, CX3CR1, HLA-DQA1, CCL24, CD80, LTBR, ICA1, CXCR3, CD27, CYP11B2, NFKB2, CCL20, CCL3, HGF, BDNF, EGF, IGF1, AIM2, FGF2, IL2, CXCL12, AMBP, CD4, CX3CL1, IL18, FCGR2A, CCL19, HLA-B, APOA2
Column: Table_1.xls-Sheet1-apoplexy
Caption: The names of the repository/repositories and accession number(s) can be found in the article/ **Supplementary Material**  Click here for additional data file

Genes (46): IGF2, AKT1, GDNF, IL10, BCL2, BDNF, HLA-DQB1, COMT, HTR3A, FOXP3, BRCA1, IFNGR1, IFNG, HGF, C3, IL2, HLA-DRB1, IGF1R, IL4, CLCF1, LEP, IGF1, MUC1, MET, INSR, INS, HLA-B, CNTF, IL13, IL18, BMP2, IL12B, EGFR, F3, CXCR4, CTNNB1, IL1B, IL17A, CRLF1, CHRNA4, IL6, MAOA, CCK, EGF, CNTFR, AR
Column: Table_1.xls-Sheet1-both
Caption: The names of the repository/repositories and accession number(s) can be found in the article/ **Supplementary Material**  Click here for additional data file

Genes (10): CCR1, CXCL9, CXCL13, CCL2, CCR2, CXCR4, CCR7, CCR4, CCL5, CXCL1
Column: fphar-11-00946.nxml--Gene
Caption: genetic network of Qi deficiency and blood stasis syndromes of CHD was divided into 1**4**  Top rated genes GW values in Qi deficiency and blood stasis of strokeCXCR4CXCL13CCR7CCL2CXCL1CCR4CXCL9CCL5CCR2CCR1

Paper: PMC7332878
